Paper: PMC7795508
Source: Rummagene, which extracts columns of genes from supplementary tables. Genes are given as human symbols even where the study used another organism, and not in the table's order.

Column: ijms-22-00290.nxml--Pt_ID
Caption: no systemic inflammatory disease. Clinical and genetic data of all subjects is reported in **Table 4**  Summary of clinical and genetic datap2p4p5p6p7p8p9p10p11p12p13p14p15p17p18
Genes (7): EXOSC1, EXOSC8, EXOSC9, EXOSC10, EXOSC6, EXOSC2, MRPL28
